Paper: PMC7418632
Gene lists read by software from the paper's tables and supplementary files (Rummagene). Names were converted to human gene symbols, whatever the organism studied; row order is not kept.

Column: v1.xml-Table_1-Gene
Genes (15): ADGRB3, CD300LB, HOXA10, HOXA9, IRX1, IRX2, KRT23, LGR5, LRRN4, METTL21C, PITX1, PITX2, SCEL, TCF21, WT1

Column: v1.xml-Table_3-Gene
Genes (6): ARID3A, DDR2, FCSK, HTR1B, PSTPIP2, SLC7A8
